Paper: PMC9916527
Source: Rummagene, which extracts columns of genes from supplementary tables. Genes are given as human symbols even where the study used another organism, and not in the table's order.

Column: ijms-24-02652.nxml--Gene_Protein_Molecule
Caption: role of metabolism-associated genes, proteins, and molecules from this review can be found in **Table 1**  The role of metabolism-associated genes, proteins, and molecules in HCC as discussed in this review4EBP16PGDACCAMPKASNSCADCOX-2DHODHEGFRFASNGDHGLS1GLUT1GSHBxHK2IL-6Lamc1MCUR1NDFIP1NDRG2Nqo1NRF2PD-L1PHLDA3ROSSREBP1SREBP2SREBPsSTAT3TIRM21UBE2TUMPSVEGFAVIPR1
Genes (23): ASNS, CAD, CD274, DHODH, EGFR, FASN, GLS, HK2, IL6, MCUR1, NDFIP1, NDRG2, PHLDA3, PTGS2, ROS1, SLC2A1, SREBF1, SREBF2, STAT3, UBE2T, UMPS, VEGFA, VIPR1
